Paper: PMC11974170
Source: Rummagene, which extracts columns of genes from supplementary tables. Genes are given as human symbols even where the study used another organism, and not in the table's order.

Column: 12951_2025_3348_MOESM1_ESM.docx-1-Protein
Genes (10): RAB11B, BSG, ACTG1, RHOA, RAN, HSPA4, SNAP23, SLC2A3, CD46, VASP

Column: 12951_2025_3348_MOESM3_ESM.xlsx-Supplementary_Table_4-Unnamed_1
Genes (983): LRRC57, H2BC12, DSG1, FKBP1A, RAB5C, TEC, RSU1, APOL1, RAB32, MACROH2A1, FOXK2, APCS, LRBA, HSPA9, SRCAP, STIP1, STK26, YWHAE, F2, APOH, DDOST, C4BPB, SRPRA, ARPC4, RFC1, HRG, BCHE, SELENOP, PIGR, SERPINA5, SORT1, UBASH3B, PFKP, RP2, TNC, CANX, ICAM1, PGLYRP2, PPBP, NCKAP1, PROS1, PCBP2, RNH1, C2, AKAP9, KCTD12, SEPTIN2, CSNK2A1, SLC4A1, AMBP, GNA13, TXN, F10, KLKB1, SPTBN1, CD84, AQR, PSMD1, ENO1, ABI1, BANF1, SPN, ITGB1, PDLIM5, ITGA6, VDAC3, SRI, ATP6V0C, WARS1, C1QB, YWHAB, SPP2, APOA5, DSP, MMP9, MSN, DMTN, ROCK2, QSOX1, BAZ1A, SERPINB1, CFD, SEPTIN5, COL3A1, CTTN, PRKAR1A, PLEK, GANAB, GSTP1, UGP2, MMRN1, H2BC26, PSMG3, PRDX4, ARF5, RHAG, CALR, IGLL1, HADHB, IFITM1, COL6A1, ZMYND15, LAMA5, TCP1, APOC3, TUBB, TPM4, CES1, ITIH1, MED30, TCF7L1, PRKCB, LOC102723407, MYL12B, TIMP3, SAA4, ACLY, GSR, COPA, RAC1, LCAT, PLCH1, MTTP, BTK, FGL1, MARCO, H3-7, TGM3, ATP5F1A, GGH, GC, SLC44A1, MVP, KRT4, NNT, DCTN4, TBXAS1, PRKDC, MTSS1, USP5, FCN3, RHOA, CD5L, SERPINE1, RALB, PIP, SLC1A5, ACTN3, ARL6IP5, SERPINE2, EFEMP1, PDIA6, SERPING1, EEF1D, DOK3, XRCC6, COL1A1, ACTA2, RAB2A, TMEM126A, FGA, JUP, GNAZ, PTPN1, SLC25A5, SERPINF2, KRT2, EHD1, TSPAN14, ANXA1, GCN1, EEF2, LASP1, PODXL, CLTC, PGK1, YWHAG, CCDC40, NRGN, PCSK6, SVEP1, TPM2, RAB13, LPL, GARS1, ZZEF1, TGFB1I1, FMNL1, ITGB2, NME1, MYO1G, APOC4, LDHB, ILF3, ALDH3A2, ANXA3, KRT76, F12, PDIA3, EEA1, PRDX6, H1-2, APOD, RAB8B, PGRMC1, MUC16, GPX3, SKP1, MTHFD1, KRT79, C4BPA, C1S, DERA, ATP1B3, CARD9, TAGLN2, BIN2, PACSIN2, NAPA, AZGP1, DAAM1, NAPG, HNRNPK, FLII, KRT6B, PROCR, RPN1, ACVR1, APOA4, TLN1, CAPZB, GP1BA, CD63, GNB2, COL12A1, TUBB4A, SERPINA6, CRP, PLXNB2, SLC3A2, SQLE, STON2, H1-4, LAMB1, MAPRE1, CAT, ADD1, SPTBN4, GNPTG, AP2M1, KRT1, SKAP2, PZP, CYFIP1, WASL, WBP2, ATXN10, LPA, LOC102724971, ANXA6, OLFM1, IQGAP2, GPLD1, ARPC5, LY6G6F, FSTL1, CEMIP, ANHX, RUVBL2, ABHD16A, GP5, VNN1, LAMA2, ARPC2, ACOT7, TRIM23, YARS1, KRT6A, TPP2, GNB1, HBB, CAPZA2, FYB1, RASGRP2, PAICS, CAND1, PTPRA, CLASP2, KRT14, SPARCL1, HNRNPA2B1, CAVIN2, NID1, MYCT1, MPIG6B, POTEI, EEF1A1, HBG1, PPP1CA, VCL, GP1BB, RTN3, HSPH1, RAB10, VCAN, TGFBI, ATP2A3, VWF, CTSW, FHOD1, MAPK1, OLA1, CALML5, CNDP1, TXNDC5, MYADM, HSPG2, HMCN2, PLG, C6, SPARC, AHCY, PABPC1, C1R, APOF, CDH5, ATP1A1, LBP, F5, SYTL4, SERPINA10, FCER1G, S100A4, HNRNPA1, S100A7, PDCD6IP, XRCC5, CALM1, AP2A1, RAB1A, MPP1, C1QTNF3, APPL1, BASP1, SAR1A, PLP2, ST3GAL6, OXSR1, ORM2, PRSS3, CP, KTN1, NSF, GP9, COPS8, PNP, PTPRB, EMILIN1, USP15, PCSK9, STX7, ANK1, PEPD, SAA1, TC2N, HPSE, CFP, CFHR5, FBN1, ARHGAP45, GRB2, SLC44A2, PSMC2, INHBC, CXCR4, SND1, UNC13D, ANXA11, F13A1, RPN2, SERPINB12, THBS4, CSK, PSMA1, VDAC1, COL18A1, DNM2, LDHA, TGFB1, PPP1R9B, ITGA2, HSP90B1, CORO1C, CLIC1, GOLGA3, GCA, SPTA1, ASAP2, HBD, KRT5, DSC3, TPI1, RPS3, RECK, YWHAZ, TAOK1, TSC22D4, HSD17B12, STOM, MBNL1, F7, ITPR2, POSTN, GSTO1, BLVRA, WASF2, COL4A2, PRPSAP1, BLMH, LCN2, SNAP23, DCD, TNXB, LAMP2, FETUB, FCN1, ARHGAP1, CPT1A, PIP4K2A, PKM, LIMS1, LAMB2, DCTN2, ATAD3B, STX11, GAPDH, SUV39H2, CDSN, CPN1, METAP2, PLXDC2, STK24, ARSB, ETFA, SUSD1, WAS, APRT, CYB5R3, DCTN1, ANXA7, CD14, LAMA4, ALB, CDC42, KRT16, STXBP5, SAA2, CCT8, KIF5A, LRG1, ESYT1, A2M, SEPTIN4, YWHAH, KRT8, GDI2, MASP1, YWHAQ, ZYX, APOM, TGM2, OAF, ANO6, EIF4A1, HABP2, FAH, RPS16, VCP, PLEC, MTPN, ARF6, ADGRG6, PPIB, HSPA5, RPS27A, PTX3, ANXA5, FLG, FSD1, FGB, DYNC1H1, CD47, IGL, C7, CTSG, CAD, CASP14, APOC2, ACTC1, LYZ, SELP, C1QA, UBA1, SMIM1, LAMC1, SEC23IP, NPEPPS, PRDX1, APOE, P4HB, ACTR3, SPTB, PSMD12, GSDMA, NCCRP1, BPIFB1, PTPRC, PRDX2, HSPA8, TUBB6, GPX1, CLTA, NUCB1, VPS33B, FERMT3, THBS2, ITIH3, PRKACB, EZR, HUWE1, KRT19, EHD3, PATL1, PCBP1, PDLIM7, ANTXR1, CAMP, CD109, IMMT, ELMO1, FLNA, VDAC2, CNN2, FGG, CCT2, PLA2G7, RUVBL1, CORO1A, TAOK3, CNP, AHSG, B4GALT5, SCP2, PON1, TTN, PPIP5K2, ALDOA, ACTN1, RAP1A, TKT, VTA1, CKAP5, EPB42, CSTA, EIF3J, CD44, UBE2N, KRT10, PTK2, S100A8, ANPEP, CRTAC1, HSPD1, PPIA, LGALS3BP, COPB1, COMP, TUBB4B, MYL6, IDH1, EIF3A, LCN1, ITGA2B, TMED9, ACTR1A, PRDX3, PSMD5, CORO1B, KRT84, NDUFV2, SRC, TRIP10, VAPA, POTEF, H2AC21, PLTP, FN1, PLEKHO2, G6PD, BLVRB, CAPZA1, RAB27B, CLU, ATP5F1B, FLOT1, CFHR1, PLXNA2, ICAM3, CD59, PTBP1, CCDC88B, VPS16, TFPI, EPB41, SRGN, DDX46, CDH2, STRAP, THBS1, PSMA2, S100A9, TUBA8, F13B, PARVB, ANGPTL3, TGM1, HGFAC, ACTR2, F9, LCP2, ALAD, ANXA4, VCPIP1, HSP90AB1, HSP90AA1, MBL2, SERPINA3, INHBE, PSMA3, CA1, MYO5A, MYH9, FN3K, NOTCH3, PSME1, CEBPA, MAPRE2, ARRB1, OLFM4, ADIPOQ, ALDH16A1, MRPS31, CAP1, RPS9, ATP2B1, CCT4, MLEC, A1BG, SEPTIN6, UBA7, CCT7, ACTG1, MYH11, PDE5A, HP, C8A, PIBF1, IPO5, ITGAM, CHORDC1, APOA1, ALPK3, TUFM, CFB, HTRA1, EEF1G, ACTG2, C8G, PLS3, ACTR1B, LTBP1, GNAQ, HYOU1, ARL1, SEPTIN7, PRG4, RHEB, CD46, POF1B, SDCBP, HLA-B, ST13, LMAN2, RAB11B, S100A6, FABP5, IQGAP1, WASHC4, EIF4G3, TUBA4A, FCGR3A, APMAP, DNM1L, SERPINB3, FGL2, DDA1, HPR, IGLL5, AFM, ARHGDIB, KRT9, PRDX5, KRT78, PF4, CD99, GNAI2, HLA-A, ARHGAP18, FAT1, FASN, SLC2A1, CETP, AGT, C3, PCMT1, MUC5B, MYO18A, PLCG2, RRAS, ERP44, AZU1, COL1A2, RTL9, ARPC1B, NAP1L1, TMOD3, PTPN6, CENPF, TSPAN9, PCYOX1, CFH, HEG1, LAMP1, KRAS, TNN, UGGT1, PSMB9, FLOT2, HSD17B4, CHMP4B, FGD6, CD81, SERPINA11, RTCA, RAC2, PRPS2, KNG1, RAB14, RAB6A, EEF2K, CDH1, ILK, WDR1, CFL1, PTPRJ, TUBA1C, CD2AP, AKR7A2, FBXO7, APOC1, H1-5, ARF3, SERPINA4, C9, MAN1C1, LRP1, PON3, PPP2R1A, CTSD, MUC1, RAP2B, ALOX12B, ITIH2, VASP, ALOX12, DSC1, KIF2A, KRT77, LTF, HSPA1A, ATP6V1B2, SPTAN1, FCN2, PNPLA8, CAPN1, COLEC11, AHNAK, ABI3BP, SBSN, HMCN1, ARMC7, ACTN4, PSMC4, ARF4, SERPINC1, RBSN, PSMD11, TLN2, KRT80, DPYSL2, GLIPR2, CD36, KRT17, CPN2, PSME2, SLC14A1, VIM, ARPC3, PFN1, RAB6B, MYL9, ETFBKMT, STXBP2, ARAP1, BCAM, ORM1, AK1, TREML1, EIF5A, FHL1, STXBP3, GGCT, COL5A3, IGFALS, RAB5B, CAMK1, IDH2, SACM1L, KPNB1, PSMC3, APP, ARG1, C4A, ACTB, CDC5L, PDLIM1, CAPNS1, EEF1B2, TFRC, B2M, HADHA, MYO9B, P2RX1, C1RL, MGLL, ATP2A2, HRNR, PPP2CB, HPX, C1QC, FCGBP, SHBG, ARL8A, MPO, EIF6, LYN, CFI, INF2, RAN, CPNE3, ERBIN, RELN, VAMP7, KPRP, ARCN1, CD226, CPB2, VAT1, GLS, PKP1, ITIH4, SLC2A3, IAH1, AMPD2, ASAP1, APOA2, ANGPT1, ADAMTS13, CCT6A, MYL4, SEPTIN11, HSPB1, MAN1A1, PTPN12, TTYH3, TOLLIP, TJP2, TUBB1, COL6A3, CCT3, CFHR4, S100A14, PSMC5, FLNC, CD9, RHOG, VTN, FBLN1, SERPINA7, CALD1, ESYT2, JCHAIN, CD82, BMP1, GP6, SPTLC2, COLEC10, ITGB3, DDX3X, RAP1B, STEAP3, ETF1, SLC25A3, PLXNA4, TTR, CNNM4, C5, TF, SELL, ANXA2, F8, RAB8A, TPM3, MASP2, VPS4B, COL6A2, FYN, KRT72, TFG, IST1, F11R, DIAPH1, CCT5, MYH10, H2AZ1, GSN, DSG2, TMEM33, TWF2, LRRC59, VPS13A, FCGR2A, ANTXR2, ECM1, F11, C8B, PURB, HPRT1, LRP1B, PSTPIP2, DYNLL1, APOB, AHCYL1, MYH14, SSC5D, MDH2, BSG, BNC2, RAB1B, RASA3, PECAM1, HPCAL1, RAB7A, ADAM10, PRSS1, DSTN, FLG2, SERPIND1, CSRP1, ANGPTL6, SERPINA1, OIT3, UBR4
